Paper: PMC3282078
Gene lists read by software from the paper's tables and supplementary files (Rummagene). Names were converted to human gene symbols, whatever the organism studied; row order is not kept.

Column: oncotarget-02-1203.nxml--Accession_Number
Caption: (A) The EI-H**1**  Genes regulated by wild-type or mutant p53WT p53NM_002560TFPI2SERPINA1RDH5SLC35F5CCDC80CTHSTX11PDE2ADKK1TGFBILRIG1ACAD11SRRDDIT4ATXN1PLK2BHLHB3DENND1AEDNRAMAP2K3PSD3SFRP1SNTB1FSTL3AKAP13LAMC2STC1EHHADHSETXOCEL1TMEM205FAM125BLAPTM5TCEAL1AKAP12ANGPTL4KLHL5PRSS12TNFSF4AHCYL1HSPA5PLCL1PLCXD2PLEKHA2BCL2L1SEMA3CWBP5PTGIRGP6CCDC159ITGA3NM_001801CDO1NM_152637GPR17TMCC3NR2F2INO80C
Genes (56): ACAD11, AHCYL1, AKAP12, AKAP13, ANGPTL4, ATXN1, BCL2L1, BHLHE41, CCDC159, CCDC80, CDO1, CTH, DDIT4, DENND1A, DKK1, EDNRA, EHHADH, FSTL3, GP6, GPR17, HSPA5, INO80C, ITGA3, KLHL5, LAMC2, LAPTM5, LRIG1, MAP2K3, MVB12B, NR2F2, OCEL1, PDE2A, PLCL1, PLCXD2, PLEKHA2, PLK2, PRSS12, PSD3, PTGIR, RDH5, SEMA3C, SERPINA1, SETX, SFRP1, SLC35F5, SNTB1, SRR, STC1, STX11, TCEAL1, TCEAL9, TFPI2, TGFBI, TMCC3, TMEM205, TNFSF4
